Paper: PMC4457545
Source: Rummagene, which extracts columns of genes from supplementary tables. Genes are given as human symbols even where the study used another organism, and not in the table's order.

Column: v1.xml-Table_2-Unnamed_2
Genes (21): TAP2, BCL2L15, IER3, DDR1, PRRC2A, HSPA1L, MAGI3, TNXB, PTPN22, NFKBIL1, LTA, QRFPR, TRIM31, PSORS1C1, BTNL2, CFB, PSMB8, PHTF1, NOTCH4, NCR3, MICA
